Source: Rummagene, which extracts columns of genes from supplementary tables. Genes are given as human symbols even where the study used another organism, and not in the table's order.

Genes (785): AASS, ABCA3, ABCB1, ABCB9, ABCC8, ABHD17A, ABHD17B, ABHD2, ABHD6, ABLIM2, ACAN, ACE, ACE2, ACSBG1, ACSF3, ACSS1, ACVR1C, ACY3, ADAM15, ADAM22, ADAMTSL2, ADCY2, ADGRG2, ADH1B, ADSS1, AGAP1, AGPAT2, AGPAT3, AKAP1, ALAS1, ALDH1L1, ALDH4A1, ALDH6A1, ALDOB, ALG12, ALKBH1, ALS2CL, AMFR, AMOT, ANKRD22, ANKRD29, ANOS1, AOX1, APCS, APTX, AR, ARHGEF16, ARHGEF4, ARL15, ARL6IP1, ARRDC1, ARSD, ARSK, ASIC1, ASS1, ASTL, ATF7, ATP13A4, ATP2B2, ATP2B3, ATP6AP1, ATP6AP2, ATP6V0A1, ATP6V0D1, ATP6V1C2, ATP9A, ATP9B, ATXN7, AVPR1B, B3GALNT1, B4GALNT4, B9D1, BACE2, BAIAP2L1, BBOX1, BCAM, BCAN, BCR, BEND2, BEND7, BMERB1, BMP3, BMP7, BRCA1, C11orf52, C14orf180, C1orf116, C1orf87, C2CD4C, C2orf72, CA8, CACNA2D2, CACNA2D3, CACNB2, CACTIN, CALB1, CAMK2A, CAMK2B, CAMKV, CAMSAP3, CANT1, CASR, CBS, CBX4, CBX7, CCDC134, CCDC177, CCDC63, CCND3, CD109, CD151, CD72, CDC42SE2, CDC50A, CDH2, CDH20, CDH22, CDHR1, CDK16, CEBPD, CEL, CELF2, CELF4, CELSR1, CELSR3, CENPB, CERS4, CES1, CHAMP1, CHRAC1, CHST12, CILP2, CIZ1, CKAP4, CKB, CKM, CKMT2, CLIC6, CLSTN3, CLVS2, CLYBL, CMSS1, CNNM4, CNPY3, CNST, COA1, COA7, COL21A1, COL25A1, COPS7B, COQ10B, COX11, CPEB1, CPEB3, CPNE4, CPNE7, CPXM2, CREBBP, CREG1, CRIM1, CRISPLD1, CRISPLD2, CRYAB, CRYBG3, CSGALNACT1, CSNK1G3, CST2, CTH, CTNNA3, CXCR4, CYB561, CYB5A, CYB5R1, CYP3A4, CYP4F22, CYP4V2, DCC, DCLK1, DCXR, DDHD1, DDX28, DDX31, DEFB1, DGKG, DGKK, DHTKD1, DISP1, DKK3, DLG5, DLGAP4, DMGDH, DMKN, DMPK, DNAJC16, DNAJC30, DNAJC5, DNER, DOCK1, DOCK4, DPP10, DPP6, DSC2, DSG2, DSP, DYNLL2, ECE2, ECHDC3, ECRG4, EDNRB, EFHD1, EFNB1, EGFL6, EGFR, EGLN1, EHBP1L1, EI24, ELAVL4, ELN, ENAM, ENTPD3, ENTPD8, EPCAM, EPHA4, EPHB2, EPHB3, EPHX1, EPPK1, ERG28, ERO1B, ERRFI1, ESM1, ESYT2, EXTL2, EYA4, F3, F8, F9, FAAH, FAAH2, FADS3, FAIM2, FAM107A, FAM171A2, FAM171B, FAM184B, FAM20C, FAM221A, FAM3B, FASN, FASTKD1, FBN3, FGD5, FGF13, FGF19, FILIP1, FITM2, FKBP5, FMO4, FOXO1, FRAS1, FRMD3, FRMD4A, FST, FSTL4, FSTL5, FURIN, FYTTD1, GABBR2, GAL, GAL3ST4, GALNT11, GALNT18, GAS6, GCNT1, GDF6, GGT7, GJA1, GLDC, GNA12, GNG2, GNMT, GOLGA7, GOLGA7B, GPC1, GPC5, GPC6, GPM6B, GPR158, GPRIN2, GPT2, GRAMD1C, GRAMD4, GREM2, GRIA3, GRIA4, GRK6, GTF2E2, GTF2H1, GZMH, H1-0, HACD2, HDDC3, HHATL, HIRA, HIRIP3, HMCN2, HMGB3, HOMER2, HPCA, HPN, HPS4, HS6ST1, HS6ST3, HSD17B14, HSD3B7, IGFBP5, IGSF11, IGSF9B, IL34, IL6R, ILDR2, IMP3, ING2, ING4, INHBB, INPP1, INPP5K, INSM1, INSR, IRAG2, IRS2, ISCU, ISG20, ISM2, IZUMO4, JAG2, JUP, KCNA6, KCNAB2, KCND3, KCNJ6, KCNMA1, KCNQ2, KDM5A, KIAA0930, KLC3, KLHDC9, KLHL15, KLHL24, KLK10, KLK12, KRAS, KRT18, KRT19, KRT7, KRT8, KRTCAP2, L1CAM, L3MBTL2, LAD1, LAIR2, LAT2, LCN1, LDHD, LGALS3, LGI2, LGI3, LGR5, LGR6, LIFR, LIN28B, LINGO1, LIPH, LIPT2, LLGL2, LMO7, LMTK1, LOXL4, LRFN3, LRIG1, LRP8, LRRC1, LRRN2, LTBP1, LYAR, LYG2, LYPD1, LYRM9, MAMLD1, MAP7, MAPK4, MB, MBLAC2, MCM5, MCOLN3, MCTP2, MEAF6, MED4, MED8, MERTK, METRN, MGAT4C, MINAR1, MISP, MKS1, MLLT6, MOCS1, MRPL11, MRPL14, MRPL16, MRPL18, MRPL21, MRPL23, MRPL41, MRPL47, MRPL54, MRPL55, MSANTD4, MSMO1, MST1, MST1R, MT3, MTERF2, MTMR11, MTO1, MTRF1, MTTP, MVB12B, MYO16, MYO5C, MYPOP, N4BP2L1, NALCN, NDNF, NDRG4, NEK4, NEU1, NFXL1, NHS, NHSL2, NKRF, NMNAT2, NOS1, NOS3, NOTUM, NPHP4, NPR3, NPTX1, NPTX2, NPTXR, NPY2R, NR3C1, NRBP2, NRXN2, NSDHL, NT5DC2, NTN1, NTRK2, NWD2, NXPH3, OMA1, OPLAH, OSBPL10, OSBPL1A, OSBPL5, OXT, P2RX7, P3H2, PACSIN1, PACSIN3, PAFAH2, PAK5, PALM3, PAPLN, PCDH20, PCDHA13, PCDHA3, PCDHA5, PCDHB5, PCDHGA2, PCDHGA3, PCDHGA4, PCDHGB2, PCDHGB4, PCGF6, PCOLCE2, PCP4L1, PCSK1, PCSK9, PDGFA, PDGFC, PDK4, PDSS2, PER2, PEX5L, PFKFB2, PFKFB3, PGAP1, PGRMC1, PHKG1, PHYHIP, PIP, PITPNM2, PKD2, PKP2, PKP3, PLA2G4F, PLCB3, PLCD1, PLD5, PLEKHB1, PLEKHG5, PLOD3, PLPPR2, PLPPR4, PLXNA3, PLXNB1, PLXNB3, PNPLA7, POC1B, PODXL2, POLD3, POLK, POLL, POMC, POMT1, PON3, PPEF1, PPIF, PPL, PPM1H, PPM1K, PPM1L, PPM1M, PPP1R16A, PPP1R17, PPTC7, PRDM11, PRDM2, PRICKLE1, PRKCE, PRNP, PRODH, PRORP, PROX1, PRPF40B, PRR14, PRR15L, PRR18, PRSS12, PRSS22, PSG9, PTDSS1, PTGDR2, PTK2B, PTPRD, PTPRF, PTPRO, PTTG1IP, PUM3, RAB29, RAB31, RAB39A, RAB3B, RAB3C, RAB3D, RABL3, RAD54L2, RAI2, RALYL, RAP2C, RASAL1, RASD1, RASEF, RASGRF1, RBP4, RCL1, RCOR1, REEP1, REEP2, REEP4, RHCG, RHOB, RHOBTB3, RNF144A, RNF157, RPGR, RPS6KA1, RPUSD3, RRP15, RSPO3, RTL1, RTN1, SAA1, SACK1H, SARDH, SCAF1, SCAMP5, SCARA5, SCG2, SCIN, SCO2, SDC4, SDE2, SDK1, SELENOP, SEMA3B, SEMA3G, SEMA4C, SENP2, SERINC1, SERINC3, SERPINE2, SESN2, SEZ6L, SFRP5, SFT2D2, SFXN4, SHISA9, SIGIRR, SIRPA, SLC11A2, SLC12A6, SLC15A4, SLC17A7, SLC1A3, SLC1A5, SLC20A2, SLC24A2, SLC25A10, SLC25A36, SLC26A11, SLC27A3, SLC29A1, SLC2A11, SLC2A4, SLC30A7, SLC35D3, SLC35H1, SLC43A1, SLC5A3, SLC5A6, SLC60A1, SLC7A4, SLC7A5, SLC7A6, SLC9A9, SLIT2, SLIT3, SMARCD3, SMG9, SMIM1, SMOC2, SMPD2, SMPD3, SNED1, SNIP1, SORBS1, SPATA6, SPEF2, SPOCK1, SPOCK2, SPON1, SPP1, SPRYD7, SRC, SRPK3, SRPX, SSX2IP, ST3GAL1, ST3GAL2, ST3GAL5, STARD3NL, STC1, STING1, STK16, STK17B, STK32A, STK32C, STX11, STX1A, STX1B, STX3, SULF2, SUMF1, SURF2, SV2B, SVIP, SYNE2, SYNGR3, SYNPR, SYP, SYPL1, SYT1, SYT11, SYT13, SYT15, SYT17, SYT5, SYTL1, SYTL4, TAF2, TAFA4, TBC1D10A, TBX19, TC2N, TCAF2, TECPR2, TEPSIN, TEX264, TFE3, TFEB, TFPT, TGFB1, TGFBR3, THAP11, THBD, THSD7B, TIPE3, TLE1, TLL1, TM7SF3, TMC4, TMCC2, TMEM11, TMEM117, TMEM120A, TMEM127, TMEM132A, TMEM151A, TMEM151B, TMEM168, TMEM219, TMEM35B, TMEM59L, TMEM63B, TMEM94, TMT1A, TMTC1, TNR, TOR2A, TPD52L1, TRIM13, TRIM27, TRIM29, TRMU, TRPM4, TSC22D1, TSC22D3, TSPAN7, TSPAN8, TSSC4, TTC17, TTF1, TTPAL, TUBB2B, TWSG1, TXLNB, TXNDC16, UBN1, UCK2, UNC5A, USP43, VAMP1, VAMP2, VAV2, VEPH1, VEZT, VWA5A, VWA5B2, WBP11, WDR4, WEE1, WFIKKN2, WSCD1, XYLT1, XYLT2, YTHDF2, ZBTB16, ZDHHC2, ZG16B, ZMYND11, ZNF598, ZNF644, ZNF787
Column: 41422_2022_736_MOESM13_ESM.xlsx-DEG_Protein-Unnamed_20
Caption: combined transcriptomics, proteomics, and phosphoproteomics data. This analysis identified seven proteomic (Supplementary information, Fig. **S4**)  Table S4

Genes (774): ABCA1, ABCA12, ABCA2, ABCA5, ABCA7, ABHD17A, ABHD17B, ABHD2, ABL1, ABTB3, ACACA, ACAP1, ACAP3, ADA, ADAM10, ADAM11, ADAM22, ADAMTS4, ADCY5, ADCY6, ADGRL2, ADGRV1, ADI1, ADPRHL1, AGMO, AGTRAP, AHDC1, AHNAK2, AIF1, AKT2, ALDH4A1, ALKAL2, AMACR, AMER3, AMIGO3, ANAPC1, ANGPTL7, ANKLE2, ANKRD16, ANKRD24, ANKRD52, ANO10, ANO8, AP1G2, AP1S3, AP5B1, APC, AR, ARHGAP10, ARHGEF40, ARHGEF6, ARIH2, ARL6IP1, ARL8A, ARRDC1, ASAP3, ASB6, ATF7IP, ATG13, ATOX1, ATP11C, ATP13A3, ATP6V1G2, ATP8A1, AVPR1B, B3GLCT, BAD, BAZ2A, BAZ2B, BCAR1, BCAR3, BCAS3, BCL10, BICD1, BICRA, BIRC6, BLOC1S4, BLTP3B, BMP6, BRAT1, BTBD9, C1orf52, C2orf76, C3orf18, CAB39L, CABLES1, CACNA1H, CACUL1, CALB1, CALD1, CAMK4, CAMKK1, CANT1, CAPG, CAPN6, CAPNS1, CASK, CASP6, CBL, CBX8, CCDC102A, CCDC12, CCDC120, CCDC126, CCDC8, CCDC92, CCK, CCSER2, CD163, CD163L1, CD19, CD209, CD27, CD79A, CD82, CD99L2, CDC42BPG, CDH10, CDK5RAP2, CDK6, CELSR2, CELSR3, CFTR, CGAS, CHD7, CHMP1A, CHMP4C, CHRDL1, CHST2, CIAPIN1, CIC, CIMIP2B, CIT, CIZ1, CLK3, CLN6, CLU, CLUH, CNKSR2, CNTN3, COA5, COBL, COL11A1, COL6A5, COXFA4L3, CPB2, CPNE4, CPNE6, CRACD, CRACDL, CRIP2, CRTC1, CRY2, CTDNEP1, CTNNAL1, CUEDC1, CUTC, CXCL13, CYTH1, CYTH3, CZIB, DAB2, DBI, DBP, DCBLD2, DDC, DDR2, DDX49, DENND1A, DENND4A, DERL3, DGKA, DGKB, DGKK, DGKQ, DGKZ, DHCR7, DHX35, DICER1, DIPK1A, DIPK2A, DLGAP4, DMRTA2, DNAH1, DNAH5, DNAH9, DNMT3A, DOCK5, DOP1A, DOP1B, DPF3, DPYD, DSCAML1, DTNBP1, DUS2, DVL2, DYNLT1, DYRK1B, E4F1, EEF1AKMT1, EFHC1, EFR3B, EGFR, EHHADH, EHMT1, ELAC2, ELAVL2, ELAVL4, ELMO1, ELOA, ELOVL5, ELP4, ELP6, ENAH, ENOSF1, ENSA, ENTPD3, ENTPD5, EP300, EPC1, EPHA3, EPHA7, EPS15, EPS8L2, ERAP2, ERCC6, ERF, ERICH5, EXPH5, EYA1, EYA4, F8, FABP4, FADS1, FAIM, FAM13A, FAR1, FASN, FBH1, FBXO11, FBXO2, FDFT1, FER, FEZ2, FGF12, FGF20, FGFR3, FGGY, FHAD1, FHIP1A, FHIP1B, FKRP, FLOT1, FLOT2, FMNL1, FNBP1L, FREM1, FURIN, FUT1, FUT9, FXYD6, G6PD, GAB1, GALE, GALNT11, GAMT, GAP43, GARRE1, GAS2, GAS2L1, GCK, GCLC, GFOD1, GGA2, GLB1L, GMPR, GORASP1, GPC5, GPD1, GPT, GRID2IP, GRK3, GRM7, GRN, GSAP, GSTCD, GSTM1, GSTM2, GSTM4, GTF2E2, GTF2H1, GZMK, HBG2, HBQ1, HCFC2, HCK, HDAC10, HDAC8, HEATR6, HFE, HIF1AN, HIKESHI, HMCES, HMGA1, HMGA2, HMGB2, HMGN4, HMGXB4, HOMEZ, HPGDS, HPS3, HPS6, HSPB6, HTT, IFT172, IGF2BP2, IGF2R, IGFBPL1, IGSF21, ILRUN, INPP5F, INSM1, INTS8, IRAG2, IRF4, IRF5, IRF6, ITGA3, ITGA4, ITPR2, JAK2, JPH4, JUN, KANK4, KATNB1, KBTBD3, KBTBD6, KCND1, KCNQ5, KDELR1, KDF1, KDM4A, KDM6A, KERA, KHDRBS2, KIAA2013, KIF7, KLHDC10, KLHL1, KLHL14, KMT2C, KNDC1, KREMEN1, L3MBTL4, LAMA3, LAMC2, LAMTOR4, LBH, LDB1, LDB3, LGALS3BP, LHFPL4, LIAT1, LILRB5, LIMA1, LIN7B, LIN7C, LINGO1, LIPG, LLGL2, LMOD1, LRP1B, LRRC20, LRRC24, LRRC45, LRRC49, LRRN1, LTA4H, LYST, LZTS3, MAB21L1, MAD2L1, MAD2L1BP, MAGI3, MALT1, MAN1A1, MAN2A1, MANEA, MAP2K3, MAP2K6, MAP3K2, MAP3K4, MAPK11, MAPK12, MAPKAPK2, MAPKBP1, MARK2, MARK3, MARVELD2, MAST4, MBD3, MCC, MCM2, MCM4, MCM6, MCOLN3, MED12, MED13, MED13L, MED19, MED27, MED7, MED9, MEGF6, MEMO1, MEPCE, METAP1, METTL14, METTL26, MGAT4B, MINDY3, MISP, MKRN3, MLKL, MMP15, MMP23B, MMS19, MNAT1, MOB3B, MS4A6A, MTHFR, MTUS1, MUC19, MVB12A, MVB12B, MVK, MVP, MYH2, MYO9B, MYORG, N4BP2L2, NAA38, NAALADL2, NACC1, NADK, NAT1, NAT14, NBEAL2, NCDN, NCOA1, NDST4, NEB, NECTIN1, NECTIN3, NEDD1, NEUROD2, NF2, NFATC3, NFIA, NFIB, NGLY1, NHERF1, NINL, NIPAL3, NLGN1, NMT2, NNAT, NOL3, NOL4L, NOS1, NPDC1, NPEPL1, NPNT, NQO2, NR2F2, NR3C1, NRDE2, NRP2, NRXN1, NSD1, NSD2, NSDHL, NT5C3A, NTAN1, NUDCD2, NUMB, NXT2, OGFRL1, OLFM3, OPCML, OPHN1, OSBPL1A, OSBPL6, OSBPL7, OSTF1, OTUD5, OXR1, PAFAH1B3, PAGR1, PCDH9, PCMTD1, PDCD7, PDCL3, PDE4D, PDE5A, PDE6D, PEA15, PEG10, PER3, PEX1, PFKFB2, PGBD5, PGD, PGLS, PGP, PHACTR4, PHAF1, PHC2, PIK3C2B, PIK3R1, PIK3R2, PIK3R3, PIKFYVE, PITPNB, PKHD1L1, PKIA, PKLR, PKN2, PLA2G6, PLA2R1, PLCB3, PLCD4, PLCH1, PLCH2, PLEKHA6, PLEKHD1, PLEKHH1, PLEKHH3, PLEKHM2, PLOD2, PLPP6, PLS1, PLSCR4, PLXNA3, PLXNB1, PLXNC1, POMK, PON3, POR, PPFIA2, PPM1E, PPP1R16A, PPP1R37, PPP4R1, PPP6R2, PRCC, PRKCD, PRKCG, PRKCQ, PRKD3, PROM1, PRPH, PRRT3, PRSS53, PSEN1, PTMS, PURG, PYGM, QPCT, R3HCC1, R3HDM1, RAB15, RAB26, RAB3B, RAB3D, RAB3IP, RABL6, RALYL, RAPGEF2, RASSF6, RBBP9, RBM20, RBM23, RCOR1, RERE, RGN, RGS2, RHOBTB3, RIMS1, RIMS2, RIPK3, ROR1, RORB, RPAIN, RPAP1, RPS21, RPS6KA5, RPS6KB1, RUFY2, RXRG, S100A13, SAMD11, SASH1, SBF2, SCD, SCG2, SCML2, SCN9A, SELENOI, SEMA4B, SERGEF, SERPINA10, SERPINB2, SESN3, SETD1A, SETD6, SFSWAP, SGSM2, SH3BGRL2, SH3GL2, SH3GLB2, SHARPIN, SIDT2, SIGLEC1, SIKE1, SKP1, SLAMF7, SLC18A2, SLC22A15, SLC26A2, SLC29A1, SLC32A1, SLC44A4, SLC7A4, SLC8A2, SLX4, SMC5, SMYD2, SMYD5, SNCG, SNX15, SNX7, SORT1, SPAG7, SPAST, SPEG, SPIRE1, SPIRE2, SPPL2B, SREBF1, SRGAP1, SRGAP2, SRR, SSBP2, SSC5D, SST, SSX2IP, ST6GALNAC5, STARD5, STARD9, STAT4, STK11, STK16, STK33, STK38, STMN2, STRADA, STUM, STX1A, STXBP5L, SV2B, SYK, SYT1, SYT3, SYT9, TAF6L, TANGO6, TARBP1, TBC1D19, TBC1D2, TBC1D24, TBC1D2B, TBC1D4, TBCD, TC2N, TCAF1, TDRD7, TDRP, TEAD1, TENM3, TENT5C, TEX2, TGFB3, TJAP1, TLR8, TMCC1, TMEM179B, TMEM184A, TMEM260, TMPRSS6, TMT1A, TNIK, TOM1L1, TP53BP2, TPM1, TRADD, TRAM2, TRAPPC14, TRAPPC2, TREX1, TRIM24, TRIM3, TRIM9, TRIOBP, TRPM3, TSC22D4, TSEN54, TSPAN15, TTC27, TTC28, TTC38, TTPAL, TUBB4A, TYROBP, UACA, UBAC1, UBAC2, UBAP1, UBASH3B, UBE2F, UBE2R2, UBE3B, UBFD1, UBQLN4, UBR7, ULK3, UNC119, UNC13B, UNC45A, UNC79, URM1, USH1C, USP33, USP40, VAMP8, VAV3, VPS37A, VPS37B, VPS72, VPS9D1, VRK2, VSIG4, VSTM4, VWA5B1, VWA5B2, VWDE, WDSUB1, WNK2, WWP2, YJU2B, YOD1, YRDC, ZDHHC7, ZFAND2B, ZFTRAF1, ZHX3, ZNF385A, ZNF423, ZNF462, ZNF579, ZNF609, ZNF830, ZSWIM9, ZZEF1
Column: 41422_2022_736_MOESM13_ESM.xlsx-DEG_Protein-Unnamed_25
Caption: combined transcriptomics, proteomics, and phosphoproteomics data. This analysis identified seven proteomic (Supplementary information, Fig. **S4**)  Table S4

Genes (1279): AASDHPPT, ABAT, ABCA7, ABCB10, ABCB7, ABHD10, ABHD11, ABHD14B, ABHD4, ABLIM2, ABRAXAS2, ABTB3, ACAA2, ACAD11, ACAD8, ACAD9, ACADL, ACADM, ACADSB, ACADVL, ACAT1, ACHE, ACO2, ACOT1, ACOT13, ACOT7, ACOT9, ACOX2, ACOX3, ACP7, ACSF2, ACSM3, ACTBL2, ACTN1, ACY1, ADCK5, ADCY5, ADGRB2, ADGRL3, ADHFE1, ADO, ADPRS, AFG3L2, AGL, AGRN, AGTPBP1, AHCYL2, AIF1L, AIFM1, AIP, AK2, AK3, AKAP7, AKNA, AKR1B1, AKR7A2, AKT3, ALDH1B1, ALDH5A1, ALDH7A1, ALOX5, AMER3, AMN1, AMT, ANKRD13A, ANKRD50, ANO1, APOBEC3F, APOBEC3G, APOO, APOOL, ARHGEF11, ARHGEF12, ARHGEF17, ARHGEF2, ARHGEF3, ARHGEF40, ARHGEF6, ARID4A, ARK2N, ARL10, ARL2, ARMC1, ARMC10, ARMC9, ARMCX5, ARRB1, ASMTL, ASRGL1, ASTN1, ASTN2, ATAD1, ATF2, ATG101, ATG16L1, ATOX1, ATP1B2, ATP23, ATP2A2, ATP2B3, ATP5F1A, ATP5F1B, ATP5F1C, ATP5F1D, ATP5F1E, ATP5IF1, ATP5ME, ATP5MG, ATP5MJ, ATP5MK, ATP5PB, ATP5PD, ATP5PF, ATP5PO, ATPAF2, AUH, AUP1, AVL9, B3GNT7, B4GALNT3, BABAM2, BAD, BAIAP2, BAK1, BCHE, BCKDHA, BCKDHB, BCKDK, BCL7C, BCO2, BDH1, BEND5, BIN3, BLTP3B, BLVRA, BNIP3L, BOLA3, BPHL, BSPRY, BTBD8, C11orf68, C14orf119, C15orf40, C6orf120, C7, C8orf82, CAB39L, CABIN1, CACHD1, CACNA2D4, CACNB1, CALCRL, CALY, CAMK2G, CAPN1, CAPN2, CAPRIN2, CARMIL1, CARS2, CASKIN1, CASKIN2, CBLB, CBR4, CCDC127, CCDC43, CCDC69, CCDC86, CCDC88C, CCDC93, CD276, CDH2, CDH3, CDH5, CDK18, CDKL5, CELSR2, CEP120, CEP128, CFDP1, CHCHD3, CHCHD4, CHCHD6, CHCHD7, CHD3, CHGA, CHN1, CHST4, CIAPIN1, CIP2A, CISD1, CISD2, CISD3, CKMT2, CLCN6, CLEC14A, CLIP1, CLIP3, CLU, CLYBL, CMC1, CMC2, CMPK2, CNKSR1, CNN1, CNN3, CNRIP1, COA1, COA3, COA4, COA6, COASY, COBLL1, COL22A1, COL28A1, COLGALT2, COMMD10, COMMD7, COMTD1, COPS7B, COQ3, COQ7, COX15, COX17, COX4I1, COX5A, COX5B, COX6B1, COX7A1, COX7A2, COX7A2L, COX7B, COXFA4, CPNE5, CPT1B, CPT2, CRABP1, CRABP2, CRAT, CRB2, CRK, CRYBA1, CRYGC, CRYGD, CRYL1, CRYM, CRYZ, CS, CSRP1, CSRP2, CSTB, CTF1, CTNNAL1, CTSZ, CUTC, CXorf38, CYB5A, CYB5B, CYC1, CYGB, CYP11A1, CYP27A1, CYP2S1, CYTH2, DAP3, DBI, DBN1, DBT, DCAF1, DCDC2, DCK, DCTD, DCX, DEF8, DENND10, DENND2A, DENND4B, DENND5B, DET1, DGUOK, DHCR24, DHODH, DHRS1, DHRS11, DHRS13, DHTKD1, DHX37, DIABLO, DIPK1A, DIPK2A, DIRAS3, DLAT, DLGAP1, DLGAP3, DLST, DMAC2L, DMGDH, DNAJB4, DNAJC11, DNAJC6, DNAJC9, DNMBP, DNPEP, DNPH1, DOCK5, DOCK8, DPF3, DPH2, DPH5, DPYSL3, DPYSL4, DPYSL5, DSP, DST, DTX3, DTYMK, DUSP12, DUT, DYRK1A, ECD, ECE2, ECHDC3, ECHS1, ECI1, ECI2, ECRG4, ECSIT, EFEMP2, EFNB3, EIF4EBP2, ELMO2, ELMO3, EMD, EMILIN2, EMILIN3, EML3, ENAH, ENO2, EPB41L1, EPB41L2, EPC2, EPDR1, EPS8, EPS8L1, ERLIN1, ERLIN2, ESD, ETFA, ETFB, ETFRF1, ETNK2, EVI5L, EVPL, EXOC3L2, EXOG, EYA3, FAAH, FABP3, FABP5, FADS2, FAHD1, FAHD2A, FAHD2B, FAIM, FAM162A, FAM184A, FAM185A, FAM241A, FARP2, FARS2, FASTKD1, FASTKD4, FBN1, FBP1, FBXO17, FBXO27, FBXO44, FBXO45, FBXO6, FBXW9, FCGBP, FCHSD2, FDFT1, FDX1, FDXR, FGFR1, FGGY, FH, FHL5, FHOD3, FLAD1, FLOT1, FLOT2, FLT4, FMN2, FMNL2, FMR1, FOLR1, FOXP4, FOXRED1, FPGS, FRMPD2, FRY, FSD1, FSD1L, FSHB, FUNDC2, FUT9, FXN, GABARAPL2, GAD2, GAL3ST1, GAL3ST3, GALK1, GALM, GALNT12, GARNL3, GATC, GATD1, GATD3, GCHFR, GCLC, GDI1, GDPD2, GDPGP1, GEMIN4, GFER, GGT7, GIPC2, GLCE, GLRX5, GLS, GLUD1, GLUD2, GLUL, GLYATL1, GMEB2, GNA14, GNB3, GOT2, GPC4, GPD1, GPD1L, GPD2, GPM6A, GPX4, GRAMD1A, GRB14, GRHPR, GRIA4, GRID2, GRP, GSS, GSTCD, GSTK1, GSTM2, GSTM3, GSTP1, GSTT1, GTPBP3, GTPBP6, GTPBP8, GUCY1A1, GUCY1B1, HADH, HADHA, HADHB, HAPLN4, HDHD3, HEMK2, HEPH, HERC3, HIBADH, HIBCH, HIF1AN, HIGD2A, HINT2, HIP1, HK1, HLA-DMA, HMCES, HMGB3, HMGCL, HMGCS1, HOGA1, HOPX, HPCAL4, HPGDS, HPRT1, HPS5, HSCB, HSD11B1L, HSD17B10, HSD17B8, HSDL2, HSPD1, HSPE1, HTR1A, HUWE1, IARS2, IDH1, IDH3A, IDH3B, IDH3G, IFI44, IFT140, IFT56, IFT74, IFT80, IGDCC4, IGF1R, IGFBP6, IGSF8, IGSF9B, IL33, IMMP2L, IMMT, IMPDH1, INHA, INPP4A, INPP5J, IP6K1, IPCEF1, IPO13, IQGAP2, IQSEC2, IQSEC3, IRF3, ISCA2, ISOC1, ISOC2, ISYNA1, ITGA11, ITGA2, ITGA9, ITGB6, ITIH5, ITPK1, ITPR2, ITPRID2, IVD, JCAD, KANK2, KANK3, KATNA1, KBTBD4, KCNA3, KCNA4, KCNA5, KCNB1, KCTD14, KCTD21, KDF1, KDM4A, KDM5A, KDM8, KGD4, KIAA1549L, KIF1B, KIF21B, KLHDC10, KLHDC8B, KMT2A, KPTN, KRT19, KXD1, KYAT3, L3MBTL3, LAMA3, LAMP5, LAMTOR3, LARGE2, LCORL, LDOC1, LENG8, LEPR, LETM1, LHPP, LIAS, LIG1, LIN7C, LIPT1, LIPT2, LMF1, LOXL1, LPCAT4, LPP, LRATD2, LRCH4, LRPPRC, LRRC14, LRRK2, LSAMP, LTBP2, LY6H, LYPLAL1, LYRM1, LYRM7, MACROD1, MAOA, MAOB, MAP6, MAPK1, MAPK13, MAPK3, MAPK8IP1, MAPK8IP3, MAPKAPK3, MARCKSL1, MARS2, MATN2, MCAT, MCCC1, MCCC2, MCF2, MCM2, MCM3, MCM7, MCU, MCUB, MCUR1, MDH2, ME2, ME3, MEA1, MECP2, MECR, MED25, MEGF9, MEIS2, MELTF, METTL5, METTL9, MFAP2, MFAP5, MGARP, MGAT5, MGME1, MGST3, MICAL1, MICAL2, MICALL1, MICOS10, MICOS13, MICU1, MICU2, MICU3, MID1, MID2, MIEF1, MIEN1, MIF, MINDY1, MINDY3, MINDY4, MIPEP, MISO1, MIX23, MLLT11, MMAA, MMAB, MMP15, MOAP1, MON1A, MPV17, MRPL1, MRPL12, MRPL13, MRPL15, MRPL16, MRPL17, MRPL19, MRPL2, MRPL23, MRPL27, MRPL28, MRPL38, MRPL4, MRPL42, MRPL43, MRPL44, MRPL47, MRPL50, MRPL52, MRPL55, MRPL57, MRPL58, MRPL9, MRPS10, MRPS11, MRPS15, MRPS18C, MRPS2, MRPS21, MRPS24, MRPS25, MRPS26, MRPS27, MRPS30, MRPS31, MRPS33, MRS2, MSH2, MSH6, MSRA, MT-ATP6, MT-ATP8, MT-CO1, MT-CO2, MT-CYB, MT3, MTCH2, MTCL2, MTERF1, MTERF3, MTERF4, MTFMT, MTFP1, MTFR1L, MTG1, MTG2, MTHFD1L, MTHFD2L, MTMR2, MTMR8, MTNAP1, MTRES1, MTRF1L, MTX1, MTX2, MVK, MXRA7, MYCBP2, MYH11, MYH14, MYL6B, MYO18A, MYO3A, MYO7A, MYOZ3, N4BP1, NAA20, NACC1, NADSYN1, NARS2, NAT14, NAV1, NAXE, NCAN, NCDN, NCS1, NDC1, NDRG2, NDRG3, NDUFAF1, NDUFAF3, NDUFAF4, NDUFAF5, NDUFAF6, NDUFAF7, NECAB1, NECAP2, NECTIN1, NECTIN3, NF2, NFU1, NHERF1, NHSL2, NHSL3, NIPSNAP1, NIPSNAP2, NIPSNAP3A, NIPSNAP3B, NIT2, NKTR, NLGN1, NLGN2, NLRX1, NME1, NME3, NME6, NMNAT3, NMT2, NNT, NOA1, NPR1, NPRL3, NQO2, NR1D1, NR2F6, NR5A1, NRIP2, NRSN2, NSMAF, NSUN3, NSUN6, NT5C, NT5C3B, NT5M, NTAQ1, NTPCR, NUDCD3, NUDT1, NUDT6, NUP214, OAT, OCIAD1, OGDH, OGDHL, OPA1, OPLAH, OPTN, OSBPL6, OSGEPL1, OVCA2, OXA1L, OXSM, P2RY12, P4HA1, PACS1, PACSIN1, PAK3, PALD1, PANK2, PAPSS1, PARL, PARS2, PAXX, PBLD, PBX1, PC, PCCA, PCCB, PCDH10, PCSK1N, PCSK2, PCYT1B, PDCD2, PDCL, PDE2A, PDE4B, PDF, PDHA1, PDHB, PDHX, PDK1, PDK2, PDLIM1, PDLIM7, PDP1, PDPR, PDZD11, PEA15, PEAK1, PET100, PEX14, PEX19, PEX3, PFDN1, PGM2L1, PGS1, PHAF1, PHB1, PHB2, PHKA2, PHLDB2, PHYH, PHYHD1, PIP4K2C, PITPNC1, PITX1, PITX2, PKM, PKN2, PLAC9, PLAUR, PLCD3, PLD4, PLEC, PLEKHA5, PLEKHA7, PLLP, PLTP, PNKD, PNMA1, PNMA2, PNMA5, PNMT, PNPLA4, PNPLA8, PNPT1, POLD2, POLG, POLG2, POLR2M, POMGNT2, POU2F1, PPA2, PPM1B, PPME1, PPOX, PPP1R12B, PPP1R21, PPP1R3F, PPP6R2, PRDX3, PRELID2, PREX1, PRICKLE2, PRIMPOL, PRLHR, PRMT3, PRMT6, PRMT7, PRORP, PRR14L, PRSS22, PRSS50, PRXL2B, PSD, PSEN2, PSMD10, PTCD3, PTER, PTGES2, PTPN13, PTPN3, PTPRN, PTPRN2, PTS, PUSL1, PWWP2B, PXN, PXYLP1, PYGM, PYROXD2, QPRT, QTMAN, RAB11FIP2, RAB11FIP5, RAB25, RAB3IP, RAB5B, RABEP2, RABGGTB, RADX, RARRES2, RASGRF2, RBFA, RCC1L, RECK, REEP6, RELA, REPS2, RERG, RFFL, RFLNB, RFX1, RGL2, RGN, RHOT1, RHOT2, RIC3, RIN1, RINL, RMDN2, RMND1, RNASEH2B, RNLS, ROMO1, ROR2, RPS6KA4, RPS6KA5, RPUSD3, RPUSD4, RRAGC, RSAD1, RSPH9, RTBDN, SAMM50, SARM1, SARS2, SASH3, SAT2, SBF2, SCAP, SCAPER, SCLY, SCMH1, SCO1, SCP2, SCRN2, SDCCAG8, SDHA, SDHAF4, SDHB, SDHC, SDSL, SEC14L2, SELENOO, SEMA7A, SERAC1, SERGEF, SESN3, SESTD1, SETD9, SETDB1, SEZ6L, SFRP1, SFXN1, SFXN3, SFXN4, SFXN5, SGPL1, SHANK3, SHD, SHMT1, SHROOM3, SIDT1, SIMC1, SIRT1, SIRT2, SIRT3, SIRT5, SIX1, SLC10A4, SLC12A5, SLC12A7, SLC16A1, SLC17A8, SLC22A17, SLC25A1, SLC25A10, SLC25A11, SLC25A12, SLC25A13, SLC25A15, SLC25A17, SLC25A21, SLC25A22, SLC25A23, SLC25A24, SLC25A26, SLC25A28, SLC25A29, SLC25A3, SLC25A35, SLC25A36, SLC25A4, SLC25A40, SLC25A44, SLC25A5, SLC25A51, SLC25A53, SLC25A6, SLC27A6, SLC30A9, SLC32A1, SLC4A10, SLC9A6, SMDT1, SMG6, SMIM8, SMUG1, SNAPC4, SNCB, SNTA1, SNX12, SNX17, SOD1, SOD2, SPARCL1, SPATA20, SPECC1, SPG7, SPINDOC, SPOCK3, SPR, SPRYD4, SRCIN1, SS18L1, SSC4D, SSH3, ST8SIA5, STARD3, STARD7, STBD1, STEAP3, STIM2, STIP1, STK38L, STMN1, STON2, STRIP1, STRIP2, STX12, STX5, SUCLA2, SUCLG1, SUCLG2, SUGCT, SULT4A1, SUPT7L, SUPV3L1, SURF1, SVOP, SYDE1, SYN1, SYN2, SYNGR1, SYNPO, SYT12, TACO1, TAGLN3, TAMM41, TANK, TAOK3, TATDN1, TBC1D22A, TBC1D24, TBC1D2B, TBC1D9, TBC1D9B, TBCD, TCEA3, TCEAL1, TCEAL3, TCEAL4, TCN2, TDRD7, TECPR2, TEFM, TESC, TEX30, TFAM, TFB1M, TGFBR3L, TGFBRAP1, THNSL1, THNSL2, THSD4, TIMM10, TIMM10B, TIMM13, TIMM17B, TIMM21, TIMM22, TIMM23, TIMM29, TIMM50, TIMM8A, TIMM8B, TIMM9, TIMMDC1, TLE5, TMCC2, TMEM11, TMEM126B, TMEM132A, TMEM143, TMEM14C, TMEM223, TMEM256, TMEM35A, TMEM65, TMEM70, TMLHE, TMOD2, TMPRSS3, TMSB4X, TNK1, TOMM20, TOMM22, TOMM40L, TOP3B, TOR2A, TOR3A, TPBG, TPD52L1, TPI1, TPK1, TPST2, TRAF1, TRAF5, TRAK1, TRAPPC14, TRAPPC2L, TRIM33, TRIM47, TRIM67, TRIM68, TRIOBP, TRIP10, TRMT10C, TRMT11, TRMT2B, TRMT61B, TRUB1, TSFM, TSLIG2, TSPAN33, TSPEAR, TSPOAP1, TSR2, TSTD1, TTC21B, TTC4, TTLL1, TTLL12, TUBGCP6, TUFM, TUT4, TXN2, TXNRD2, TXNRD3, TYSND1, UBE2H, UBE2Q1, UBE3B, UBL7, UBR7, UCK1, UHRF2, ULK1, UMPS, UNC13D, UNC5D, UNG, UPP1, UQCC1, UQCC2, UQCC4, UQCC6, UQCR10, UQCRB, UQCRC1, UQCRC2, UQCRH, UQCRQ, URM1, USP28, USP35, USP40, USP47, USP9Y, UXT, VDAC1, VDAC2, VDAC3, VGF, VPS28, VPS8, VPS9D1, VSNL1, VTA1, VWA5B1, VWA5B2, WASF2, WBP2, WDR24, WDR90, WDSUB1, WDTC1, WFDC2, WIPF3, WNK2, WNK3, WWOX, YBX1, YEATS4, ZBED1, ZBTB2, ZBTB40, ZBTB7B, ZCCHC17, ZFR2, ZMYM3, ZNF143, ZNF280D, ZNF777
Column: 41422_2022_736_MOESM13_ESM.xlsx-DEG_Protein-Unnamed_30
Caption: combined transcriptomics, proteomics, and phosphoproteomics data. This analysis identified seven proteomic (Supplementary information, Fig. **S4**)  Table S4

Paper: PMC9715725 (part 3 of 5)
